Source: Rummagene, which extracts columns of genes from supplementary tables. Genes are given as human symbols even where the study used another organism, and not in the table's order.

Genes (10): DPYD, GGH, TOP1, EGFR, VEGFA, ERCC1, TYMS, FPGS, DHFR, TYMP
Column: ijmm-37-02-0319.nxml--Gene
Caption: and cluster B, in which the mRNA expression was significantly higher (Fig. 1 and **Table IV**)  Log-transformed mRNA expression levels of two clustersCluster A (n=539)TYMSDPYDTYMPDHFRFPGSGGHTOP1ERCC1VEGFEGFR

Paper: PMC4716796
